Paper: PMC7422069
Source: Rummagene, which extracts columns of genes from supplementary tables. Genes are given as human symbols even where the study used another organism, and not in the table's order.

Column: ECAM2020-4956329.nxml--Targets
Caption: respectively. Top twenty proteins were selected as key sepsis therapeutic targets (Figure 6 and **Table 5**)  Key targets and topological parameters of the network on SMI in the treatment of sepsisABL1CCND1RB1CDK2HSP90AA1CDK1CDK6SMARCA4CDKN1BRBL2CTNNB1MDM2SP1LRRK1BTKPIK3R1TMPRSS11DACTG2CD79ARET
Genes (56): ALOXE3, ELANE, WAS, TCF3, MMUT, SEMA3D, FERMT3, RET, CYBA, APC, NIPAL4, ABCA12, CYP4F22, LIG4, HLA-B, PLEC, DCLRE1C, ITGB4, ALOX12B, ACTG2, TFRC, RAG1, BLNK, GDNF, TGM1, IL7R, IGLL1, NRTN, EDNRB, NFKB2, LIPN, CTNNB1, CD79B, BTK, G6PC3, RAG2, NCF1, SEMA3C, CHD7, NCF4, CD79A, WIPF1, SERAC1, EDN3, CYBB, MYH11, IL2RG, LRRC8A, ECE1, IKZF1, ATP7A, NCF2, PIK3R1, ADA, AK2, GALT

Column: ECAM2020-4956329.nxml--Gene_name
Genes (20): CDK6, CD79A, ABL1, SP1, HSP90AA1, MDM2, LRRK1, CDK1, SMARCA4, CDKN1B, BTK, ACTG2, CTNNB1, PIK3R1, CDK2, RB1, CCND1, TMPRSS11D, RET, RBL2
